Paper: PMC2939442
Gene lists read by software from the paper's tables and supplementary files (Rummagene). Names were converted to human gene symbols, whatever the organism studied; row order is not kept.

Column: JOP2010-861291.nxml--Nearest_gene
Caption: and 0.47, respectively, implying that any observed associations are unlikely due to population stratification. **Table 3**  Regions with strongest imputation-inferred associations (P < .0001) using estimated allelic dosage under an adjusted additive genetic modelTINAGC6orf170TNFSF18GNAI3CDC42BPAFMN1, GREM1VIL1ZCD1USP37UBE2E2SLC25A32
Genes (10): CDC42BPA, CISD1, GNAI3, SLC25A32, TBC1D32, TINAG, TNFSF18, UBE2E2, USP37, VIL1
